Paper: PMC12524440
Source: Rummagene, which extracts columns of genes from supplementary tables. Genes are given as human symbols even where the study used another organism, and not in the table's order.

Column: ijms-26-09374.nxml-Table_9-Display_Name
Genes (24): ACP5 ADA ADIPOQ AGT APOA1 CCL3 CCL5 CYP19A1 ESR1 GPR4 IL16 IL2 IL6 LDLR MAPK14 NINJ1 PPARA PPARG PTGS2 RELA SERPINE1 SERPINF1 TLR2 TNF
